Gene lists read by software from the paper's tables and supplementary files (Rummagene). Names were converted to human gene symbols, whatever the organism studied; row order is not kept.

Genes (151): ABI3BP ACADL ACE ACVRL1 ADARB1 ADGRL2 ADGRL3 ADH1B ADRA1A AFAP1L1 AGER AKAP12 ANGPT1 ANKRD29 AOC3 AQP4 ARHGAP6 ARHGEF26 ASPA BTNL9 CALCRL CAV1 CAVIN2 CCBE1 CCDC85A CCM2L CCN5 CD300LG CD36 CD93 CDH5 CDO1 CLDN18 CLEC1A CLIC5 COL6A6 CYYR1 DACH1 DPP6 DUOX1 ECSCR EDNRB EMCN EML1 EMP2 EPAS1 ERG FABP4 FAM107A FAT3 FCN3 FGFR4 FHL1 FHL5 FMO2 FOXF1 FRMD3 GHR GIMAP1 GIMAP8 GNG11 GNLY GPC3 GPM6A GPX3 GRIA1 GRK5 GUCY1A2 HBB HEG1 HHIP HSPB6 IGSF10 IL33R ITGA8 JAM2 JCAD KANK3 KCNK3 KCNT2 KL KLF4 KLRF1 LDB2 LIN7A LYVE1 MCEMP1 MFAP4 MME MYCT1 MYZAP NDRG4 NFASC NTNG1 P2RY1 PDE5A PDE8B PDK4 PECAM1 PPBP PPP1R14A PTPRB QKI RAMP3 RASIP1 RGCC RHOJ ROBO4 RTKN2 RXFP1 S1PR1 SCARA5 SCN7A SEMA3G SEMA5A SEMA6A SEMA6D SFTPC SGCG SH2D3C SH3GL3 SHANK3 SLC14A1 SLC19A3 SLC5A9 SLC6A4 SLIT2 SMAD6 SMAD9 SOX17 SOX7 SPOCK2 SPTBN1 SSTR1 STARD13 STX11 STXBP6 SVEP1 TBX3 TCF21 TEK TGFBR3 TIE1 TMEM100 TMTC1 TNNC1 TRHDE TTN VGLL3 VIPR1 VWF
Column: 12885_2021_8308_MOESM2_ESM.xlsx-Table_S2-1_Down-regulated_genes-Unnamed_1; 12885_2021_8308_MOESM4_ESM.xlsx-Table_S4-1-Unnamed_1; 12885_2021_8308_MOESM5_ESM.xlsx-Table_S5-1-Unnamed_1; 12885_2021_8308_MOESM1_ESM.xlsx-Table_S1-1_Down-regulated_genes-Unnamed_1
Caption: and 27 upregulated genes (log2FC > 0) in LAC tissues (Table 1, S1 & **S2**)  Additional file 2: Table S2. General information of the differentially expressed genes in GSE118370 datasets. Table S2–1. Down-regulated genes in GSE118370 datasets. Table S2–2. Up-regulated genes in GSE118370 datasets

Genes (26): ABCC3 AGR2 BLACAT1 C1orf53 CD24 CLIC6 COL10A1 CP GDF15 GJB2 HABP2 HS6ST2 KIF26B MMP1 MMP7 NEK2 PROM2 SERPIND1 SGPP2 SIX1 SPINK1 TFAP2A TMEM45B TMPRSS4 TOX3 WFDC2
Column: 12885_2021_8308_MOESM2_ESM.xlsx-Table_S2-2_Up-regulated_genes-Unnamed_1; 12885_2021_8308_MOESM1_ESM.xlsx-Table_S1-2_Up-regulated_genes-Unnamed_1

Genes (24): ABCC3 AGR2 BLACAT1 C1orf53 CD24 CLIC6 COL10A1 CP GDF15 GJB2 HABP2 HS6ST2 KIF26B MMP1 MMP7 NEK2 PROM2 SGPP2 SIX1 SPINK1 TFAP2A TMEM45B TMPRSS4 TOX3
Column: 12885_2021_8308_MOESM4_ESM.xlsx-Table_S4-2-Unnamed_1
Caption: were included in the DEGs of the two datasets with same expression pattern (Table **S4**)  Additional file 4: Table S4. Validation of the 189 common DEGs in E-GEOD-30219 datasets. Table S4–1. Validation of the 162 common down-regulated DEGs in E-GEOD-30219 datasets. Table S4–2. Validation of the 27 common up-regulated DEGs in E-GEOD-30219 datasets

Genes (23): ABCC3 AGR2 BLACAT1 C1orf53 CD24 CLIC6 COL10A1 CP GJB2 HS6ST2 KIF26B MMP1 MMP7 NEK2 PROM2 SERPIND1 SIX1 SPINK1 TFAP2A TMEM45B TMPRSS4 TOX3 WFDC2
Column: 12885_2021_8308_MOESM5_ESM.xlsx-Table_S5-2-Unnamed_1
Caption: in the DEGs of the two datasets with same expression pattern (Table S4 & **S5**)  Additional file 5: Table S5. Validation of the 189 common DEGs in E-GEOD-19188 datasets. Table S5–1. Validation of the 162 common down-regulated DEGs in E-GEOD-19188 datasets. Table S5–2. Validation of the 27 common up-regulated DEGs in E-GEOD-19188 datasets

Genes (137): ACADL ACE ACVRL1 ADGRL2 ADGRL3 ADH1B ADRA1A AGER AKAP12 ANGPT1 AOC3 AQP4 ARHGAP6 ARHGEF26 CALCRL CAV1 CAVIN2 CCBE1 CCM2L CCN5 CD24 CD300LG CD36 CD93 CDH5 CLDN18 CLIC5 CLIC6 COL10A1 COL6A6 CP CYYR1 DACH1 DPP6 DUOX1 ECSCR EDNRB EMCN EML1 EMP2 EPAS1 ERG FABP4 FAM107A FCN3 FGFR4 FHL1 FOXF1 GDF15 GHR GIMAP1 GIMAP8 GJB2 GNG11 GNLY GPC3 GPM6A GPX3 GRIA1 GRK5 GUCY1A2 HABP2 HBB HEG1 HHIP HOMER2 HS6ST2 IGSF10 ITGA8 JAM2 KCNK3 KL KLF4 KLRF1 LDB2 LYVE1 MCEMP1 MME MMP1 MMP7 MYCT1 NDRG4 NEK2 NFASC NTNG1 P2RY1 PDE5A PDE8B PDK4 PECAM1 PPBP PPP1R14A PTPRB QKI RAMP3 RASIP1 RHOJ ROBO4 RXFP1 S1PR1 SCN7A SEMA3G SEMA5A SEMA6A SEMA6D SERPIND1 SFTPC SH2D3C SH3GL3 SIX1 SLC6A4 SLIT2 SMAD6 SMAD9 SOX17 SOX7 SPOCK2 SPTBN1 SSTR1 STARD13 STX11 STXBP6 SVEP1 TBX3 TCF21 TEK TFAP2A TGFBR3 TIE1 TMEM100 TMPRSS4 TNNC1 TRHDE TTN VGLL3 VIPR1 VWF
Column: 12885_2021_8308_MOESM3_ESM.xlsx-Table_S3-1-Table_S3-1_Key_properties_of_PPI_network_of_common_DEGs_related_to_Figure_2A
Caption: and 254 edges, including 122 downregulated and 15 upregulated genes (Fig. 2a and Table **S3**)  Additional file 3: Table S3. Key properties of PPI network (related to Fig. 2). Table S3–1. Key properties of PPI network of common DEGs (related to Fig. 2a). Table S3–2. Key properties of PPI network of 17 central DEGs (related to Fig. 2b)

Genes (17): ADRA1A ANGPT1 CALCRL CDH5 EDNRB GRK5 LYVE1 P2RY1 PECAM1 PTPRB RAMP3 ROBO4 RXFP1 TEK TIE1 VIPR1 VWF
Column: 12885_2021_8308_MOESM3_ESM.xlsx-Table_S3-2-Table_S3-2_Key_properties_of_PPI_network_of_17_central_DEGs_related_to_Figure_2B

Paper: PMC8157630
